Paper: PMC9811166
Gene lists read by software from the paper's tables and supplementary files (Rummagene). Names were converted to human gene symbols, whatever the organism studied; row order is not kept.

Column: can-20-0371_supplementary_data_suppst6.txt--Gene_ID
Caption: Supplementary Table S6  Click here for additional data file
Genes (138): ANKRD12, TRIM6-TRIM34, A2M, GFOD1, CAAP1, TOR4A, MAST2, SYT11, OSMR, ASB16, DAZAP1, PNKP, RUNX1, AKAP5, TSC22D2, CFAP44, ARID3A, ENOSF1, DDR1, DENND3, KLK4, GMNN, EEF2, BRMS1L, KLHL6, PTGER3, CD70, WDR49, F10, SAFB, ZBP1, CBFA2T3, JPH4, SPIRE1, IRF6, LIFR, POFUT4, TRIM34, SH3GL2, AIFM2, MLPH, SMARCA2, CBX7, MPRIP, PPP2R2B, TFE3, MOB3B, RMND5A, WWC3, PEG3, TPR, XIRP1, CLDND1, MYO10, SLC7A9, DENND4C, DROSHA, TRIO, AKAP12, NFX1, CHRNA6, KLF3, PHC1, RAB12, GATA3, SLAIN2, OTUB1, DNAJC6, RNMT, MTMR10, LDLRAD4, VLDLR, ABCA3, EXOC6B, FCGRT, BLOC1S5, PIP4P2, CDKN2B, PTPN2, HBP1, CDKAL1, STAT5B, EGFR, XPO6, FASTKD3, TMEM170B, PPARGC1A, FAM8A1, ABT1, PER3, NDUFA10, MPPE1, NADK2, ZBTB14, ZNF57, DSP, DEK, USP44, H4C15, PSIP1, ZDHHC2, KCNJ1, MTSS1, EPS8L3, CEP76, KCNT2, SLC1A1, STARD4, YES1, ATXN1, BCL9L, IP6K3, ACP1, GNAS, ADAM15, NIPBL, SRCAP, KLF15, GAB1, UBR1, CDKN2A, PLXNB3, IRF2BP2, NUP153, LMBRD2, PIGG, MIMS1, SLC38A4, TMEM14B, VCP, RICTOR, UPK3B, RECK, MARCHF6, HCAR1, RALBP1, RBM24, RNF38

Column: can-20-0371_supplementary_data_suppst5.txt--Gene_ID
Caption: Supplementary Table S5  Click here for additional data file
Genes (331): RNH1, MPI, POLR3E, WDR83, DSEL, EHD2, SCGB1D4, GFOD1, SCNN1D, CD209, B3GNT4, ERP27, EPB41, NBL1, BRF1, UBAP2, UBXN6, WDR83OS, PEDS1, USP14, IQCK, NLGN2, SPA17, ACKR3, POLR1E, PYCARD, MRPL55, ZNF347, CSNK2A2, GATA3, NAV1, PNMA5, RAB12, TNFRSF1A, NPPA, RUNX1T1, TMT1A, MTMR11, SLC7A14, PRSS21, SH3GL2, PLAA, ATRIP, TUT1, ST3GAL2, TMEM198, IST1, PKLR, SPDEF, TSNARE1, ABCA4, RALY, MLLT11, RFESD, ZNF668, DRICH1, KIF1C, DIRAS1, SLC4A5, MAFF, CDK12, ADM5, PHKG2, RNF32, ARID3A, ZFTRAF1, ZNF219, CSMD2, ADI1, DRC7, CYSLTR2, HSDL1, NACA, BPIFB2, CPNE5, CACNA1S, INTS12, HAGH, PCBP3, CLEC3B, TYMS, RNF38, KCTD13, RABL6, ZBTB35, YBEY, MYH14, MCCC2, GAS6, ATOSB, TRIO, PDE4D, MTAP, BSG, CD3D, CMBL, NR1H3, SLC4A2, ARHGEF39, ABHD14B, HTR6, CTNNBIP1, CTBP1, C1QTNF4, CGB7, TSG101, TRIM69, CYP4X1, TSPAN4, RGS5, ANTKMT, PLEKHB2, IFITM1, SV2A, DKKL1, CDKN2A, C1QTNF1, CLIP3, VARS1, CCND3, STRBP, ACACA, MKNK2, CLN3, KCNAB2, BNC2, TAGLN, ATXN1, TGIF1, ACCS, TRIM22, ATP5F1D, MBTPS1, TP73, SDF4, PAF1, PTPRM, SPIRE1, JARID2, METTL1, KIF24, MAP2K2, CNOT12, OXCT1, MRFAP1L1, SULT1A3, FLAD1, CHI3L2, NUDT3, ARK2C, PNMA2, WIZ, LIG1, THRB, PTPN2, PRDM10, CARD8, TLE5, THRA, ECI1, NRARP, MVB12B, IP6K3, C1QL3, MAVS, NQO1, SYNGAP1, NME9, ZSCAN31, CERS2, ATP5F1B, DDX39B, YWHAQ, NUP153, CA11, MEIOB, SPEG, RBBP7, R3HCC1, RASGRP4, PLGRKT, NTMT1, AKAP5, SCARA3, POLL, SERPINA12, C1R, DALRD3, PTAFR, CDYL, HOMEZ, CAVIN2, KBTBD6, SPNS1, TOP3B, HMOX2, SYNPO, GBA2, CREBBP, RGN, SLC44A2, RTN2, DNAJB5, MIDN, MPV17, LRRC34, BCL7A, RPP14, NAT14, TICAM1, TRIM9, MMRN1, UHRF1, ZNF83, TCF3, GDAP1, PAK3, VLDLR, SYT12, RPS11, RNF11, VCP, CYTH1, BRSK2, DNHD1, PAX6, RBCK1, ANHX, NCOA6, TOM1L2, ZCCHC8, RO60, FNTA, CRTAP, NUP155, YPEL3, ZNF146, SLC6A4, ZNF224, LRRC4B, MTUS1, NME4, ACKR5, TRMT10B, GCHFR, ELOVL6, DMKN, CUTA, IKZF3, MEN1, CFAP92, CPNE8, RPTOR, SKP2, CYP2A7, DMTN, CCK, ALDH1L1, GPR108, ENC1, ARFGEF1, GUCD1, KDM3A, RFX3, CLTA, NRM, ATP13A2, UNKL, SH3YL1, EEF2, CCDC80, GHDC, PTRH1, RRAGA, TVP23B, C1S, RAB11A, PSIP1, FCGRT, PLEKHJ1, HNRNPA1L2, CALHM2, ZDHHC2, KHSRP, OSMR, SEPTIN4, BRPF3, TTLL10, BRICD5, EDA, PPP2R2B, MON2, IMPDH1, DNAJB13, CERS1, IRF7, DUOX1, ZNF552, NFIB, MATCAP1, SYMPK, ROCK1, LY6G5B, RNF10, TCF12, FKBP8, NFIX, TMEM59, CBL, FFAR2, POSTN, AEBP1, PGAP4, SLC29A1, RUNDC3B, ZNF329, KRIT1, VGLL3, PLEKHG4, LMO4, RASGEF1C, MUTYH, ATP5MC2, EIF4E3, PRKAA1, ALDOC, NOL4, MYO1F, GTF2A1, MAT2A, PCBP4

Column: can-20-0371_supplementary_data_suppst4.txt--Gene_ID
Caption: Supplementary Table S4  Click here for additional data file
Genes (1281): KDM4B, RFX3, ATM, PIGO, DAPK3, RHCE, MAPK8IP1, CHAT, BNC2, SLA2, DENND4B, SLTM, CELSR1, SLC13A2, THEMIS2, NLRP4, BTN3A1, TOPORS, PSMD4, DRC7, PGM2L1, MYO1A, SPINK4, RRAGA, IL17RD, MAST2, AKAP6, CHTF8, SLC30A9, KIF13A, CCDC38, ICA1, ITPR3, RAB31, XPO6, FCGRT, SLC29A2, MAP7D2, WDR46, GNE, ALMS1, LURAP1L, ICE1, MED24, MARCHF10, DHX16, KAT6B, ADAMTS7, IRAK2, DMRTC1B, GNAL, AQP10, UROS, MPO, MARK4, MEIS2, FKBP8, ENTREP3, PIGG, GON4L, SCAND3, ANKS6, FAM131C, TMEM234, FGD1, SNX33, KCP, ACSF3, PGS1, BAG6, ZC3H3, VCP, SURF6, SOX6, IMPDH2, TARS3, LIMA1, APBB2, PER3, ZFPM1, CDC25B, ORAI3, GARIN3, ZNF398, ZNF830, MTMR9, PIANP, BCCIP, ANKLE1, AFF4, DOCK10, BPIFC, SEMA6C, PRLR, LOC102724197, SERINC2, CEACAM21, MRPL24, PRRC2C, ZNF148, KMT2A, TMEM259, TAB2, CSNK2A2, JADE2, STOML2, NUMA1, KLK7, UNC79, LCORL, TFAP2A, MROH8, USP9X, HIVEP1, EFNA2, PTBP1, CTPS2, SHARPIN, ZNF474, ASXL1, AVL9, C5AR2, JARID2, CCDC183, DIAPH2, ABHD15, CRB2, BTN3A3, AP2A2, ATP6V0A2, MYO9A, TAOK2, NOTO, KLF16, RIT1, MASP1, ATOSB, AHCYL1, POLD2, IQCN, ZNF473, RAPSN, UNC13B, TSPAN4, PBX2, SOX4, PLK1, RASA3, WWC3, TRAPPC12, RAPGEF1, FAM76A, PITPNM2, ATP8B3, SLFN13, EPHB3, ANKRD12, CAPN15, GPR55, WDR6, RNF157, ZBTB39, KLHL7, GLIS3, GATD1, CLIP1, ETS2, ERLIN1, BAHD1, CELF2, ZNF57, SH3PXD2A, ZNF785, TMEM108, HOOK2, TRIO, SMARCA2, ARHGEF40, DEK, PPP1R13B, SREBF1, IFT38, HOXA6, AGO4, CIAO3, APOBR, FBLN1, NDUFA11, DACT2, IDO1, HSPG2, OLIG1, VRK3, AFG3L2, RBCK1, NYNRIN, FBXO15, NFX1, KIAA0232, PRMT7, NMT2, OSBPL2, ZNF554, CPNE1, VAMP8, IRF4, DPEP3, ZNF768, TXNDC5, ACACA, MRPL41, EPHX1, GLI2, CDO1, PBXIP1, POFUT4, GTF2E2, UBE2R2, MTAP, CNTFR, DPF2, CCDC40, DUSP9, ANK2, ABCA3, CHRNA2, PACS1, PLXNB2, ATXN2L, RIC8A, UGT1A6, CYP4A22, RIC3, HINT2, EDC4, H1-2, ARHGAP28, DHX37, CREBBP, SORL1, CTAGE15, SF3A2, NUTM2G, TRIM34, ADARB2, MEI1, HEXB, KDM2A, TGFB1I1, KRIT1, COL4A2, ITPKC, TPM2, FAM163B, THOP1, TGIF1, ARHGAP9, PLXNA3, PIK3CB, PCID2, ITPR1, PRPF40A, C3, TXLNB, POLR3B, RAP1GDS1, POLR1G, NUP210, SEZ6L2, FAM163A, SDHA, SF3B2, JAM3, MCM9, CLGN, MARK2, CCNO, KIF15, VSTM1, ECE1, TUBB2B, TSLIG3C, ZNF595, KRTAP3-3, LSS, LRGUK, CERCAM, PSMG2, PRRC1, WDR93, AKAP8, GADD45B, DGCR8, JMJD7-PLA2G4B, KIF1B, KBTBD6, RGS12, UBR1, PAEP, ENOSF1, PDE2A, NOS1AP, RHPN1, ZC3H4, NUTM2D, ZNF322, CHID1, TUBB4B, NCKIPSD, ANGPTL4, ZC3H18, ZNF408, INTS5, CFAP44, HSPB3, RNF38, KLHL26, CCDC127, HEATR5B, SLC12A4, FAM20C, MFHAS1, ADAMTS5, SLBP, ANKRD13A, DENND3, RAET1G, NOB1, SLC7A9, GABBR1, ALDH16A1, EEF2, TRERF1, CCR7, PISD, DNAJC11, WDR12, CLTCL1, FBXL22, CHAC1, PALM2AKAP2, CATSPER1, NBPF6, AGTR1, CARD6, PXDN, TMEM18, CYTH1, CABIN1, PRSS21, SRP68, CCDC146, BAG1, CEBPZ, E2F2, ZNF839, CCDC80, AKNA, SLC22A17, RNF126, CORO7, TESK1, SYF2, TEAD4, STAT6, LMNB2, IGDCC4, ATP1A4, GHDC, ADAMTS14, ASPM, KCNH4, OXCT1, ABCB1, SMC1A, TTF1, DMPK, GGA2, KNSTRN, SLC4A8, ZNF519, KCNH2, SLC10A3, BSG, PTPRM, TLN1, KIAA1614, PGF, NACC1, ARK2C, PKHD1L1, BPIFB1, DOCK8, FAM3A, UTRN, FOXD4L1, PHRF1, SNRNP35, NBEAL2, BIRC6, ACER2, APOF, AMH, KIAA1586, CCDC77, POLQ, KHSRP, IL27RA, TRIM38, SLIT1, ZNF665, ZBTB48, RGP1, BRIX1, APC2, PTPRS, AGO1, ZNG1A, IFITM3, RC3H1, FLG, DHX57, HTR6, ZFR, IL21R, APTX, NDUFA10, ACTN4, SSH2, TUBB2A, LONP1, GLDC, PGLS, GATA3, ANO8, CLNK, KLF15, ALG1, NTPCR, PPP4C, CDAN1, MUTYH, OCIAD1, PPP4R1, SNX3, SIPA1L3, ADAMTS13, FYCO1, ADAM12, EPB42, CCDC71, SLC22A7, RFX2, EXOC2, MYO18A, ACIN1, ZNF497, PALM, MBD3, PRP4K, TOP2B, COPG1, CHRM4, TRRAP, TIRAP, RINL, GMFG, NEK4, ERBB3, MEX3D, MOK, FUT4, IFI35, EVA1B, PLK3, SIRT6, ZBTB35, KIAA1549, OAS3, NSUN2, CDSN, SAFB2, RPUSD1, ARIH2, AP1S2, IFT81, IMPG1, ACKR5, CBY2, GTF2IRD1, COG8, MUC4, IFRD1, PPIG, KDM4C, OTUB1, AHNAK, KLHL40, RIGI, CDC42EP2, EXOSC10, PPP1R13L, CPAMD8, HMBOX1, NOMO2, PARVA, COL27A1, TMC2, SETD5, SLC35E2B, REXO1, PLCXD3, VPS37C, TTC39B, BICRA, MORN1, ATXN1, IQGAP3, SLC9A7, MYLIP, MEGF11, TMCO4, HARS2, CRTC2, DIAPH1, SEH1L, SETD1A, MLLT1, TBX20, RANBP6, SMU1, BRSK1, DSP, LARP4, USP10, CDH18, RBM45, CACNA2D2, TGM5, CHAF1A, CHD4, DAZAP1, PIAS4, RANBP9, WNT3, FOCAD, EVI5, DNHD1, DCAF10, RSF1, FLAD1, PRMT2, PLAA, AP3D1, PPP1R18, CACTIN, TOR1AIP2, TMEM120A, ATN1, ZNF106, MKNK2, CSF3R, MAP3K14, TNXB, RAP1GAP, NCOR1, ACO1, ECI2, LAMA5, RHBDL1, SPTBN5, SULF1, LGR6, EXOC7, AHCY, B4GALT1, RGN, SRRM2, RIC1, NKIRAS1, MKNK1, RAD9A, LYSMD1, NKD2, MEF2D, DTX3, CCNQ, FASTKD3, TSPYL2, DCAF6, PHF1, ALS2, CCDC136, TNFSF14, MARF1, PKP2, OVCH1, BIN2, NBPF8, ANKFY1, KLHL9, BBS2, PUF60, WNK4, NUP153, PLIN3, OSMR, FNDC1, PPM1B, ESYT1, VWA8, H2AZ2, SLC35H1, SSR2, ZNF496, MYO10, POLR1E, IFNGR2, NUP98, NIM1K, ATP2B4, TRAPPC5, BCL9L, PLCB1, PLIN2, NCAN, RCOR2, NPPA, ATP2B2, RPUSD4, SAFB, TUBB6, IL18BP, PHF21A, PI4KA, RALBP1, HTR3D, KTN1, SLC35E4, PIF1, FARS2, LUZP1, TASOR2, DENND4C, CIZ1, PRR18, DNAH17, KLF1, TLR10, IGSF9, CCDC78, PRRC2A, SNTB1, ARID3A, OTOF, UBQLN4, CYB561D2, SCAF1, KALRN, STXBP4, PAN2, PTPN2, NFIB, GLIPR2, ZFHX4, AMHR2, RFX4, NDUFAF3, ESPN, AGBL2, RREB1, S1PR4, ADAMTS17, RPS16, NECAB1, SUSD5, KCNN2, NR2E3, RTN4RL2, CPT1C, ZBTB5, RAB12, MYH14, BRSK2, TALDO1, ASB16, KSR1, PIP4K2C, CDC37, CCL5, HSD17B14, ZBTB4, TTLL10, ELK3, DEPDC5, CAAP1, INSR, STRADB, PPM1K, MTOR, CSPG4, ASXL3, KDM4E, CRACD, OBSCN, NR1D2, VEZF1, ACRBP, FNBP4, MKRN1, CA11, ASGR2, TARS1, NLGN2, MYO1E, MUC3A, CEP72, SLC34A3, BTN2A1, NTHL1, NFATC4, DAB2, PKP3, LDLRAD4, CLTA, EARS2, LAT, SOD2, CXCR5, YES1, JOSD1, LAMC3, QRICH1, CMYA5, USP31, LENG1, GRN, SYNPO, SERINC3, OPRD1, SMYD4, JPH4, FFAR2, GOLPH3, LIFR, CR1, MYO15A, IRF6, TLR3, NIPBL, TNS3, IL15RA, SLC6A16, VAPA, PANX1, MUC12, IQSEC2, MAMDC4, RTBDN, ZXDC, MAN2B1, SLC4A11, NCLN, BTBD7, RS1, TRIM6-TRIM34, SHROOM1, PER1, FAM219A, CNKSR1, PRRC2B, NUP214, MNMIP1, KMT2D, PRSS38, BRPF3, TMC1, PLEKHG2, TCF3, SHB, MAMSTR, PLA2G4B, SCAMP4, FBXL19, RAPGEFL1, BOD1L1, MIDEAS, PLEKHG4, PKD1, HEATR5A, ZSCAN12, ALOXE3, INTS2, PGAP6, PTDSS2, PTAFR, DEF8, ZCCHC7, GRM2, PDE4D, RRP12, ACP2, SERPINB1, ZSCAN25, UNKL, MYO18B, YY1, RPS6KA5, MGA, CEP192, STK11IP, SPEN, DPEP2, ATP5MC2, CFAP43, MRPS18B, CALR, CD3E, ZBTB14, MAGEB17, VPS39, PREX2, ZNF639, ATG2A, MIEF2, PTK7, ZNF394, ZNF10, REC114, OXNAD1, CCDC69, ARL3, PNPLA2, CNTLN, CSMD2, PI4KB, ANKRD26, ZBTB7A, ZNF687, R3HCC1, HAP1, IFIH1, RBBP6, TICAM1, VLDLR, CHADL, DCAF12, INPP5D, PBRM1, DMTN, KIF26A, RBM14, RGS5, MAZ, CDC37L1, AHRR, MARCHF6, CALHM2, CARD11, ABCB6, RBMS1, SLC47A2, MAP7D1, UBAP2, PDS5B, HIVEP3, OSBPL10, POLA2, ZNF622, ATRN, DENND1C, WDR18, AFAP1L2, C1R, ANLN, COG7, LPCAT3, MED16, SGTA, ASB6, QSOX2, NEDD4, SEPSECS, NEDD9, TMEM175, BRDT, AMACR, ZCCHC14, NELFA, ZNF696, LILRB1, DLGAP4, TM7SF2, GLYCTK, NAV1, DCAF16, DOCK6, PHC1, NLRX1, ZKSCAN1, NEU1, CYSRT1, WRAP73, NFYC, CHD5, PNKP, RASL11B, NUP155, ERN2, ERMP1, NUP160, KCNH6, HDAC9, ASB14, SLMAP, GLP1R, HCN3, GSDME, EPS8L3, SNAPC3, DSPP, RABL6, B4GALNT4, RP1, KSR2, ATP6V0A4, TMC6, CD48, HDAC10, EMC1, MEF2A, ZFYVE26, PSEN2, ENTPD6, GJC3, TNRC6C, ZNF75D, GPR156, CGN, SPIRE1, RANBP3, ARRDC1, RNF40, IQCH, POLRMT, TMOD2, CD274, MYH6, SGSH, AKAP13, DEAF1, ADPRH, FBXL6, ZNF544, DROSHA, MXRA8, ZSCAN21, DENND2A, GRID2IP, PCDHGA5, ZFHX2, AKT3, PBX4, EIF4G2, HPS5, DBF4, PTGER4, NPC2, ABCA7, CD80, ALPL, GAB2, NIN, FSTL3, PDE3A, RSPRY1, CNTN2, TRHDE, FOXA3, CNN1, KHDC4, ADAM15, NAPG, ARHGAP17, HINFP, KRT39, LHX3, ZC3H13, SRRT, ARID1A, PAF1, SP3, PLEKHN1, NFIC, TSC2, SH3TC1, RASAL2, MBD6, POU2F2, RTN2, F10, UBE4A, SEPTIN4, TCF4, DNAJA1, MISP, PCYOX1L, CASQ1, HASPIN, PIEZO2, CCM2L, RAB3IL1, SHC2, E2F3, NBPF14, LRP11, ZBP1, ITGA10, FETUB, GNAS, MOB3B, IMP3, RIN1, ADAT3, ZNF341, DDX47, PSD2, KRT10, LAX1, NUDT2, MYO19, PRG4, NRBP1, RADIL, PLCH1, ZNF555, METTL4, NSRP1, TNFSF9, SLC26A11, AGRN, KIF3A, S1PR2, A2M, ITK, PKD2, ZWILCH, MAP4, EIF3CL, NTN5, STK11, GAA, TENT4A, MIER2, KCNN1, CEP95, TADA2A, MEIOB, NNT, CORO7-PAM16, SLC25A45, ARG2, GRHPR, MERTK, MPC1, CLN3, CLIC6, MEOX1, CEACAM19, SYT11, NDUFB6, DPEP1, SCGB1D4, ANKRD17, ARHGEF39, RETREG1, TRAM1, DOHH, LAMA1, NCOA3, DNAJC6, HSPA8, PURB, KIF24, JADE3, FOXC2, PTRH1, ELMO2, GPAT2, GTF2F1, PRR12, ATP13A2, PIWIL2, TP53BP1, PMFBP1, ADARB1, NDC80, TRIP10, FOXF2, ANAPC5, MIDN, USP14, BANK1, SEPTIN3, PRDM16, BRD10, ARHGEF7, BCORL1, CDYL, FNTA, TCEA3, RNF123, TMPRSS7, SOWAHB, NANS, CSF1R, IL22RA1, APOL5, CMTM5, MYLK3, TMEM200C, GDF9, USP29, EXOSC3, SPAG17, NAA25, NR1H3, PLA2G4F, SCAMP3, RNPS1, CDKL5, ZC3H10, ZNF552, MDC1, GCNT2, DOCK5, MACROH2A2, MTMR11, MTSS1, SRCAP, CD44, REEP1, RICTOR, HMGCS1, RNMT, TOR4A, HAGH, RAI14, PEG3, HERC1, DCHS1, DAP, FSD1, TMEM260, ADAMTS16, CD70, HERPUD2, REEP6, NKRF, RNF212, SLFN11, TBC1D30, DOT1L, HTR3C, APOBEC3G, PRSS8, NAALADL1, RNH1, PROZ, TUBGCP6, TOX2, FRYL, HCFC1R1, WNT2B, MTIF2, UCP2, ITGB2, CHERP, STK40, GRIPAP1, TAF1, TRMT2A, CRYM, NBPF1, RUSC2, TDP2, TRMT10B, TROAP, GPR32, AGR2, CCNB3, PRKAA1, MLLT3, NDUFS7, KARS1, ATXN7, APPL1, GREB1, VPS13D, ZNF721, CLPP, IL4, COQ6, TBKBP1, TMEM239, SBNO2, SLC25A34, DRICH1, CEP152, SLC9A1, BTBD2, MFSD12, CASK, DCDC2, HLA-DMB, WDR77, PKLR, FSIP2, RECK, ADD2, DNAH2, YTHDC1, MCEMP1, WRNIP1, VKORC1, SMCHD1, NDUFV2, FOXC1, KRT35, ZMYND15, IFT140, RARA, RAD1, UBAP1, LPAR2, GPC2, TLE5, MPND, UNC5A, SYT7, RPLP2, TRIM10, SLC22A11, KRTAP10-2, ANKMY2, COL16A1, SCUBE3, NMUR1, ITSN1, HERC6, RNF25, WDR24, PPP1CC, HNRNPA0, TRIM11, ZNF229, PSG3, HYOU1, XIRP1, IMPA2, ABTB2, ITGA5, OLFM4, NHS, SAXO4, NEK1, JUND, BAZ2A, DPP9, ATP5F1B, UROC1, RNF141, KLHL6, TAB3, MTMR12, CIRBP, PAK4, DCHS2, PBX3, SKP2, GPR108

Column: can-20-0371_supplementary_data_suppst8.txt--Gene
Caption: Supplementary Table S8  Click here for additional data file
Genes (63): VPS13B, CCDC7, STARD4, TMEM259, OXNAD1, TWSG1, GATD1, CRIP3, MPDZ, NCF4, PTGER3, EGFR, ZNF557, CYTH1, TFE3, KLK4, TGFBR1, TFAP2A, KCNT2, CDKL3, MIMS1, UPK3B, STAT5B, CYYR1, ZBTB7A, SOX4, JUND, TMEM236, CPEB2, NFIC, FRA10AC1, AIFM2, ABT1, ADAMTS13, SLC12A4, TPR, ATXN1, PLA2G15, PFKFB3, ZC3HAV1L, QDPR, ZBTB5, GNAS, CLCN3, RADIL, DENND1C, ENOSF1, HCAR1, TUBB4A, DDR1, ANKRD12, ZNF500, RBM38, SPIRE1, BCL7B, ATP6V0E1, TMEM234, ZNF146, MTMR10, DUSP22, RAB31, PIGG, ITSN1
